Paper: PMC4945155
Gene lists read by software from the paper's tables and supplementary files (Rummagene). Names were converted to human gene symbols, whatever the organism studied; row order is not kept.

Column: elife-15635.nxml--Gene_product
Caption: staining. Single and multiple immunofluorescence were performed as previously described (Dadhich et al., 2013). **Table 1**  Antibodies used in this study.DOI: http://dx.doi.org/10.7554/eLife.15635.028LamininACTA2Claudin11DMC1PCNACYP14A1 (P450scc)SOX9WT1FOXL2GFPCYP19A1 (Aromatase)DMRT1
Genes (7): ACTA2 DMC1 DMRT1 FOXL2 PCNA SOX9 WT1
